Gene lists read by software from the paper's tables and supplementary files (Rummagene). Names were converted to human gene symbols, whatever the organism studied; row order is not kept.

Genes (2271): DCUN1D1, UFM1, RAD9A, DNAAF3, SENP8, MFAP4, MAP3K20, NINJ2, DRC11, ABCB5, HMCES, KIF3A, CALCOCO1, MOB1A, DCX, GOLGA3, TNFSF11, SLC34A2, SCN1B, FHIT, MTX3, CGGBP1, KANSL1, UEVLD, FGF9, COMMD7, IFFO2, EGF, ARHGAP19, NOVA1, TSPYL2, POTEA, SLC46A2, LOC728392, LYLDT1, IPCEF1, LPAR3, STAT2, CELF3, COA1, RFLNA, TSPAN6, FASTKD1, ZNF780A, TNFAIP8, PHACTR2, EMP3, POU2F3, DIPK1A, ABLIM3, UPK1A, POLE4, EVI2A, CNP, ORMDL1, ALG2, CAMSAP3, TMEM201, NEURL1B, CRELD1, NEDD4L, SCOC, KDM2A, CYP4A11, CYP17A1, ERCC4, ARHGEF6, SOFU1, CAMK1D, WDR93, ACSM5, IVL, CHN1, DFFB, MPPED1, ZNF726, PRKCA, TIGD2, PCSK4, COQ10B, ZNF740, ASPH, CTTN, LPAR2, PPP1R11, UQCC4, ZNF844, GPAT4, ZNF813, EIF5, CRYZ, PEX2, LNPEP, ZNF829, CEP44, RAD50, CHIC2, PMPCB, RNGTT, MCAT, ARF3, CPLX1, MTUS1, DCLK1, GPX8, SLC27A1, P4HA2, BCL7A, HMOX2, TMEM170B, ANKMY1, CCDC12, C14orf119, PPM1L, TMBIM6, PRNP, EML1, USP32, KLRD1, DIS3, FAM50B, NXPE3, USPL1, SERPINA1, DRC3, LDAF1, LMF2, CEP162, VPS51, CLEC4G, MUC1, DHX58, UBXN2B, PCYOX1, ZNF470, GDF11, MNT, GOSR2, CHST6, CERS3, INHBB, ERO1A, CABP4, MIEF1, KCNA2, SLC1A3, HMG20A, TM4SF20, DDX21, EHD3, ADAM23, CFHR3, NRM, ENKUR, CLPP, DGKE, NPR3, CABIN1, TMEM120B, DENND6B, PCNX1, CYB561D1, PREPL, DRICH1, LYPLA2, ZSWIM7, CA12, KCTD10, UPRT, TMEM156, MEIS3, TNIP3, HSD17B13, ACTR3B, PKIA, PSMD10, GPR55, COQ10A, MBNL3, IGFBP6, PRKAR1B, OPA3, ERLIN1, KLK6, CDKAL1, LRRC58, EFR3B, NRIP2, FABP2, PREX2, CDIN1, RFX1, SYT5, UBE2W, DCHS1, TRAFD1, RAB3IP, ELMOD3, KLHL6, ATP6V0D2, TYW1, NCAPH2, GNPDA1, PRMT8, LIN54, GINS1, PPP1R12B, CEACAM1, CHMP5, DHRS9, DBNDD1, RNASE4, SCNM1, S100A14, ILK, SEPSECS, CD109, MAPK8, BLOC1S5, UBXN7, TTLL12, IQSEC2, GNG12, BAIAP3, EIF4E3, SUMF2, ZSCAN29, STRADA, KLHDC10, SLC19A3, BDH2, PRR11, SOWAHD, FBXL7, DICER1, CALN1, NDFIP1, PNRC2, CCDC163, FAM153A, ATP1B4, PPP2R5E, CFAP251, TRPM3, CCDC141, SPHK1, MAP2K6, SLFN5, SIRT2, GPR180, RNF144B, CST9, FAM169A, CORO1C, SLCO1A2, CYTH2, FBXO48, RABL2A, LOC102723728, MKNK1, EOLA2, PRKACA, RPGRIP1L, LYRM9, RAVER1, IMPG2, ATAD3C, SLC5A12, GPAM, HPSE2, GALM, ATP6V1F, MAPRE2, GFAP, TERF2, SOD2, TNNI1, PPCS, COX16, RUBCNL, BTLA, USF1, EYA3, IL17A, CPLX2, DNAAF19, PRRG1, RABL3, FKTN, IFNAR1, GRIA1, AHCYL2, RAB42, LUZP4, MBD4, WDR45, KCNS1, ZNF641, ACTN4, TMEM268, KCNN3, KIF4A, TEF, GJB1, EAF1, AAR2, IFIT1, B3GALNT2, STK40, SH3PXD2A, GOLPH3L, XPO4, SLC25A15, BCL2L15, SNX27, HDGF, ZEB1, RPL41, TPTEP2-CSNK1E, BTBD10, KIAA1143, CACNG1, PTAR1, DUOXA1, NOL12, SGCD, IL13RA1, CLCC1, C1GALT1, LARP1, TAF12, LMF1, PSMF1, EFHC1, CNEP1R1, DAPP1, IQCJ, ZNF492, FAM240A, VIT, IKZF2, DCC, BLOC1S2, TNIP1, OPA1, SAMD13, SUB1, SSH2, CMTM3, C20orf203, EIF4EBP1, PDE1B, GRIA3, SLC6A8, CALM3, SLC35D4, ZNF765, TMEM109, CLSPN, BATF3, RAMP2, MTHFSD, ZBTB8B, VPS35, ACOT13, CCL21, OBI1, CES3, ADIPOQ, TPM3, TNFSF4, VEZF1, PIGL, ZNF69, XIRP1, APOL2, ELF5, IMPA1, SIX4, ATRN, MT1F, IL19, GNG13, ISM2, TRIM62, C22orf23, RIMOC1, PHKA1, ICA1, DDX19A, GNL3L, CCDC97, ANKRD52, CYP11B2, OR2T10, MEFV, CSNK2A1, PTPN6, KNG1, IL27, CXCL9, TSEN15, LRRC8A, PDZK1IP1, SLC22A7, PLET1, CEP70, ATG14, TMEM218, NCALD, KBTBD4, OR2T8, COPZ1, L3MBTL4, TTC1, COQ8A, TBCC, LANCL1, IRF2, GDPD1, DNAAF6, DGCR2, PAPPA2, SLC35H1, BTD, PNOC, TRPC5OS, DNMBP, SC5D, ULK3, UBA52, GVQW3, GLTP, GATA6, FAM178B, PRKACB, TMEM52B, CHRM2, CDC20B, MCL1, RAD18, METTL8, PLEKHG2, KRR1, HMBS, KATNAL1, MCF2L2, TGFB3, SLC7A8, E2F4, PRR23D1, NCAN, JAM3, RCC1L, HES2, NFIB, BBC3, STIM2, TAF8, CUL3, SON, KLK10, TIGD6, TK2, MGAT4C, PAAF1, CRP, ADAM28, BORCS8, XRCC2, RUNX2, CCL1, TEX261, NINJ1, INIP, KAT5, SLC25A45, MDGA1, ZFY, DIPK2B, RAB5B, MLANA, KRABD3, ENTR1, ZNF566, CLDN11, PDGFRB, SPINK2, FATE1, MPPED2, TTLL6, TAB1, RNF130, SWT1, BIN3, DTNA, EGR4, ARL17A, HPSE, RABGAP1L, TREM1, CXCL11, DDIT4, ACP1, PIP5K1C, NFIX, NAA35, ELP3, SNX10, ABL1, NIPSNAP1, DTD1, PDK3, SMCO1, EPHB2, TRPM7, ACHE, KRT78, FOXRED2, NPAS4, ENTPD3, UBR1, DOC2A, KIAA0319L, GDNF, CCL22, TMC3, SLA2, SAMD10, SKI, ZNF248, MLH3, PRC1, CPD, PRPF38B, TEX53, SLC29A2, CSNK1E, IKZF3, CLCN6, CDKN2A, POLH, NMNAT1, FER, ALG1, GRM1, FKBP8, ANKS1B, KIAA0040, ZGPAT, EIF4A2, ADPRHL1, C1orf141, PHKG1, BRK1, PGPEP1, MSMB, MICALL1, TLR7, GBP4, EIF4A1, LGALS8, STARD3NL, CSF2RA, KIF4B, MRPS27, GTF3C5, SYTL5, HSDL2, VHL, CAPN6, SLCO2B1, CD79A, KCNIP3, UHMK1, PODXL, FAM107A, SLC6A9, FAIM2, RNF182, AHI1, CASP9, HLCS, TUFT1, GAMT, ANGEL1, GNA12, OR2C3, APAF1, ARHGEF9, LDOC1, RIC3, ARHGAP26, DCUN1D4, AVL9, SLC30A7, NUP107, MYT1L, NKX3-2, CREBL2, ARL6IP1, PIP5K1A, PRM2, LDAH, TPD52L1, GCM1, SIRPB2, MAU2, SLC39A1, NSL1, CFAP20, ARMC9, LRRC20, FGF1, PWWP3B, SZT2, BPNT2, MOCS1, C19orf44, RPL15, PGM3, SMIM31, CASK, OLFML1, SCRN3, N4BP3, INPP5K, RCHY1, GPRC5B, HDDC3, MAP3K12, HK1, ZNF233, KCNMA1, ALG9, CALHM5, CSHL1, CCNDBP1, SCML2, CXCL5, RPUSD1, MILR1, NEUROG2, TESPA1, LIN28B, HOXC11, UNC119, RASL10B, OLR1, VCPKMT, LRRN4, S100A3, CD28, MSMP, RUNX3, PDPK1, RAB21, MSRA, VAMP2, CDPF1, EFCAB11, DOLPP1, CD300LG, PSMG3, SLFN14, ZNF483, HAVCR2, NADK2, NAV3, HOXB9, FBXO39, KCNIP1, ZCCHC17, ZFC3H1, VGLL4, TBC1D32, BROX, ZCCHC24, TMEM269, NCR3LG1, MAGIX, ZNF346, PSORS1C2, ZFP14, SP7, BCAP29, ZNF445, CCDC182, EIF3A, CTNND1, CAPNS1, SIDT1, TAGLN, RFFL, INSIG2, SLC6A14, ELOC, GABRG3, RRP15, LUC7L3, NAPA, ZNF577, BCL7C, HSPA12B, SLC25A44, KRAS, TMC4, PECAM1, GABRB3, TMEM39A, GH1, HLA-DRB1, GPHA2, URM1, LEMD1, KLK9, PDGFB, JPH2, RHOJ, PRICKLE2, ARL3, HES6, CCDC134, HSPA12A, FGD4, MTFMT, ARPP21, NUFIP2, MMP24, ATM, MPP2, CTSF, CCDC82, SPNS3, TLN2, GGA3, SPC24, ZNF705A, FANCC, SLC24A2, ARF1, OSBPL5, RBFOX2, NUDCD2, EBAG9, KIT, CFL2, KCNK9, PRUNE2, NRG1, CHST15, ATL2, CAPN5, SMIM12, CENPP, TRMT10A, CIAO2B, MOB2, SCEL, SLC6A11, MRPL30, PPEF1, SSR3, TRIM17, SULT1E1, KRT35, SLC30A6, PA2G4, DMTN, PVALB, CPM, PLG, ATXN7L1, TUSC3, PHF11, LCOR, NAGK, SPRYD7, SIAE, TNFRSF10C, PSMD11, ABAT, KIF24, CEBPG, ZNF528, CCDC7, JPT1, KDM3B, TMEM192, TMEM217, ITSN1, MYADM, ST8SIA6, MCHR2, VSIG1, RSPO2, PRX, RORA, DHX40, IL33R, CLIC5, HNRNPC, SYF2, MSH2, BRPF3, TRIM67, PCSK5, THAP8, SPINK7, LSM10, ZNF284, EYA1, STX5, CRCP, RPRD1A, SYDE2, ALDH6A1, ELOVL6, DAZAP2, ZMYND10, SEMA3F, MRPL45, ZNF660, WSCD2, ACVRL1, NFIC, JRK, SLC7A2, APOOL, PPM1M, GRAMD1B, CDH6, NTF3, STAC3, REXO4, PIK3R3, C11orf21, MYO9A, NFASC, SYT11, VTA1, TMEM191B, PEA15, ADTRP, ARHGAP25, GANAB, FAM114A2, TMEM208, PPP2R2C, GPATCH3, IKBKB, ALG11, MSI2, RBM48, SET, NQO1, TMEM18, ATCAY, OSBPL3, GPANK1, GRM7, PVR, CDON, MAFK, TMEM59L, OTOF, UNC5D, PHF24, SYCE2, IFT56, SUCNR1, KIAA0930, SDE2, CAPN13, CAMKMT, EXPH5, DMKN, XKR7, HDAC11, ZFYVE1, C1orf52, ZNF772, KCNRG, FGF7, PHTF2, CD3G, AKAP13, VCX3B, SMG9, STARD5, MRO, PACSIN1, DAPK2, RNMT, IRAK1BP1, ZNF215, ALG12, MTF1, TMC5, KCTD15, EDA, FAM133B, FCGR2A, KRTAP5-10, VCX3A, LZTS1, TRIP11, TAX1BP3, ZNF784, FMNL3, STMN1, MAGEA6, CELF1, GPC6, ADAT2, ZNF396, MEST, GPX5, HACD3, C1QTNF6, SP4, SPECC1, RCAN2, PPP3R2, ZNF814, POLR3K, RNF4, NRIP3, ADGRG5, GAST, ZNF85, VEZT, CD247, ADGRF1, RASSF7, ZBTB45, ZNF253, EDEM1, CDKL5, NKTR, OPRK1, MFSD8, TTC33, GCK, SLC25A35, PIK3R1, SPIN1, HLA-DOB, GPIHBP1, TAT, LIN7C, ZFYVE19, RPTOR, PRMT2IP, CRIPT, KATNB1, CCNG2, MLLT1, RAB30, TCAP, ADH1B, YES1, MGAT5, CTNNBIP1, INPP5J, IL2, DCP1A, PDZD7, SLMAP, TP53TG3F, TSR2, SANBR, IL16, CBLN1, MAVS, STOML3, WDR76, AGXT2, HJV, WDCP, MED20, TRAF5, ENTPD1, SH2B3, ZNF124, NDST1, SNX6, PSG9, PTER, CLCN3, AKT2, CPA4, SYNRG, GCSAML, XPO1, SLC41A2, PLCD1, MYOZ3, GPRASP3, CCDC152, PARP15, PPP3CA, CAMLG, CHRNA2, HIRIP3, GALT, TIGIT, HNF4G, OTULIN, REN, PHLDA3, BPIFA2, CTSE, KALRN, ILF3, TMEM236, OGDH, GDPD4, AGAP3, SLC24A4, WDR83OS, FOLR1, B9D1, SEC22C, HEY2, PHACTR4, ANGPT1, PPHLN1, SLN, RGS4, ADGRL2, HAP1, TM2D2, CORIN, APOL6, SNX12, DDX31, RRAS2, GOSR1, BAAT, CSH1, SCGB2B2, KIFAP3, OS9, NDUFS2, CLDN19, VPS26A, TEX264, CCDC117, CILK1, SEC14L6, LENG8, DEFB134, MASP1, PRXL2B, NHEJ1, TCTN2, SCTR, S1PR2, RNF8, ASAH2, RNF217, LYPD6B, UQCC1, RNF212B, RBM18, CCRL2, CD59, PDE4D, VCX, CTDSP1, ARHGAP24, SMAD3, AIPL1, RGMA, OTULINL, UBE2QL1, SCN1A, GJA1, KMO, RFT1, RINL, DPH1, MSS51, KRTAP5-8, TMEM231, CFAP141, PTPRS, ZMAT3, PLS1, CYREN, SIPA1L1, ZNF592, C7, OAS2, RNF151, KIF20B, ZNF2, FUS, ARHGAP31, UBE2L3, AK2, ZNF778, EIF4E, PPARA, XYLB, CEP41, EIF2AK2, KLF7, CCDC122, C5orf63, ATP6V1A, RABGEF1, ADAM11, NVL, GFRA1, GJC1, GNG2, FAM131B, TRAF1, TMEM40, DYDC2, HERC6, LAPTM4B, HTATIP2, LAX1, DHRSX, LLPH, TUSC2, FPGS, PCDHGA6, EVI5, PAPLN, IFNLR1, CYCS, FBXO25, ERGIC3, RNF207, TGFBR1, NPY4R, BTRC, TMEM182, ZNF713, SCRN1, SWAP70, EEF1AKMT3, TRAF6, MOB3C, RAB9B, HSPBP1, OGFOD1, TMCO1, ADARB1, SPATA31H1, MED31, NUDCD1, MYO18A, FCRL5, TMEM209, SOX6, MKI67, LMNTD1, C19orf12, CPLX4, LRCH4, ZMYM1, PLPP7, MOK, SAMD9, MBL2, CLDN6, COX6B2, ZNF519, NTM, SDHC, CHST10, TCTA, SCG2, THTPA, SSNA1, MMP11, DOK6, BPNT1, RDM1, RTEL1, UBE2U, EFR3A, ZNF706, PKNOX1, TNNI2, CYP8B1, TCEAL6, RNF24, TMEM213, SETD4, GIPC1, BNIPL, ASB6, RPL22L1, C9, DUXA, VAMP5, DNTTIP1, MGP, TSC1, CCSER2, FMOD, MMEL1, SLC7A6OS, H2AJ, ZNF626, CTSB, PIP4K2A, CXCL10, KNCN, FNDC8, ACBD4, SLC17A4, SLC38A5, CCN4, DNAAF10, PLCB2, PCDHGA3, AP2M1, UBE2I, MBOAT1, NR1H3, POP5, APBB1, ZCWPW2, ITCH, CCL16, PPME1, FUNDC1, TRDN, ANAPC15, ZNF136, KLF12, UBN1, AVPR2, PIK3CA, MFAP3, SLC35F2, KMT2A, SLC26A7, RNF150, SHISAL1, MAB21L4, STRA6, MYBL2, SPC25, SELP, ARHGEF12, TMCC3, SULF1, SCIMP, ADAR, TRIM13, DLST, GPM6A, CHURC1-FNTB, ARL11, MARVELD3, AP1S3, PSEN1, INKA2, USH1C, MIX23, TBC1D22B, CATSPERG, PFDN1, HHLA1, TRIM59, DERL3, SERPINA10, RLIM, SNAPC5, AKAP6, SEMA4G, RNF5, ANGEL2, GPR37L1, ZNF431, MYH9, KIAA0753, PACRGL, DDX52, NCBP3, FANCA, LY6G5C, ZNF585A, DNAJB5, TTC7A, TMEM164, EXOSC2, SH3BP2, COPS7B, SRGN, ZNF629, ANXA6, TMEM184B, ANO5, FLNC, CHURC1, DEUP1, ZNF609, CIRBP, NRTN, FAM120B, SAR1B, AFG2A, HS1BP3, FOSL2, UBE2E2, TAMM41, CCSER1, PSD3, C13orf42, ZFP3, FAM107B, GRIP1, EDA2R, IGSF1, DIPK1B, NANP, IL6R, TSTD2, DNAL1, COPS6, SKIL, ITPA, GADL1, HDGFL1, DHRS12, MAP4K4, TMPRSS13, SLC25A38, EXOC7, VPS13C, EPN2, MAPDA, SLC41A3, PPIH, EHMT1, IFI44L, MKLN1, MBD5, FOXJ3, BLZF1, PFKFB2, TNFRSF18, MPZ, AXL, CACNG4, PBRM1, SEC16B, GOLGA6L2, LDB3, ZNF529, ZNF501, CYB5R3, TJP2, IPO5, DBT, TRAPPC6A, EMB, ANKRD65, WFDC5, COMMD2, CGREF1, MYL9, PDE7A, CDC37, RAB6A, GRWD1, H6PD, KRT2, UPK3A, TCF19, OR4N4, SYNE2, NR2F2, MRPL22, BBIP1, METRNL, ZC3H7B, CEACAM8, PRDX2, ARHGAP11A, IFNK, HYOU1, UBXN10, FCGR1A, TCAF2, RCL1, RNF38, TBC1D13, PDXDC1, TRPV4, PDE11A, DYM, UBIAD1, BCAS3, BCAP31, LYZL6, HIGD1A, SIRT5, SGO1, CNDP2, MAPK10, CALM2, ADA2, WDR33, FXYD3, PAQR5, SLC16A4, PCGF5, MPST, ZDHHC11, KLHL5, KRT74, RPTN, POGLUT3, MRPL42, TTC23, SCAND3, ANXA2, HOXC8, CEP57L1, LRRC36, ABCC9, ATG12, DPEP2NB, DPF3, ETS2, MRPL18, HEYL, MCMDC2, DCDC1, OMD, GRINA, GRAMD4, TUBD1, SRPX2, THRAP3, DCTN3, INHBC, CARF, ZNRF3, KIF1B, CPNE3, GAB1, TP53TG3E, SPTSSA, MTFP1, TC2N, NHSL2, AK4, SLC35F5, ADPRS, FGF11, USP46, TP63, DMAC2, ADCY3, LOC102724197, ABCG1, COBLL1, CMKLR1, SURF6, MSRB3, ICOS, ARGFX, SPIB, BIRC3, CRADD, ILRUN, NEMP1, HOXC13, S100PBP, MICU1, GK5, TMEM254, ZKSCAN2, AGTRAP, ZNF704, OST4, NCAM1, ZPBP2, KRTAP8-1, PGR, EFNB1, RABL2B, EAF2, ARL14EPL, MMRN1, DGAT1, FANCM, INO80D, TRAPPC1, ADGRE2, STAC2, LIX1, SUV39H1, MUSTN1, ARCN1, ACBD7, AQP4, CACNA1B, FAM177B, PNPLA5, PPP2R2A, SERPINB9, SAA1, TMEM170A, THUMPD3, CCDC9B, PGLYRP4, HDAC8, TMEM50A, ATG7, CISD2, SLC35B4, CCDC102B, FMN1, GTPBP10, ZNF33A, GORASP1, SLAMF7, MPDU1, ZBTB20, MYO5C, ZNF587, FNTB, SCRT2, SLC45A4, ZNF43, MPI, MAP3K13, PRRT2, ENY2, MRPL23, POLR2H, FAM133A, ECHS1, DCTN4, DCAF17, DNAJC3, AKIRIN1, LRRC69, TFAP2B, PROX2, SLC8A1, INF2, TNS1, LMNA, ZNF471, CSRNP3, CWC27, MACROH2A1, DPYSL5, REEP2, ZNF418, SGMS2, SLC36A1, PGAP2, KRT71, PLAC8, PCDHGA12, CCDC40, SMDT1, TEX51, OGFOD3, HPS4, FAXDC2, PCDH11X, RPS6KL1, TRAPPC3, PDRG1, ENSA, ABHD2, TNR, DDA1, NT5C, FNDC9, SLC36A2, ACP3, TPD52, TRAF3IP2, PMP2, ZFAND2B, HOXB13, GATD3, ORMDL3, ATPSCKMT, PRLR, GOLT1A, PAPOLG, RAB3D, ZNF490, CWF19L2, LALBA, DUSP23, LRP2BP, FHL1, TIPE1, DNAI1, FBXO16, LRRC3B, TMCC2, PLGLB2, GCA, ARX, PDPN, LCNL1, BMPR1B, ADCY10, WDR36, SYNJ2BP-COX16, MMAA, IL22RA2, PRRG2, FKBP14, STX11, COMMD10, ACVR2B, MFN1, NCDN, FAM167A, PPP2R3A, FKBP9, MYLK3, IL23A, TFF3, ACTL10, POTEM, ATE1, CTDSPL, CHID1, CUEDC1, POLI, ARPP19, CCDC187, TRIM26, PHACTR3, PPARGC1A, G3BP2, OSGIN1, ANGPTL8, MAGT1, CTXN1, CHM, VTI1A, SPMAP2, DOCK3, DTD2, GABRA3, PRELP, CLHC1, ZNF823, CANX, WDR72, ZNF93, MRPL38, SAA2, PAX8, ANKRD13A, CYB561A3, IL10RA, MYBPC1, ANKS1A, CDIPT, ZNF90, ARHGDIB, IFT46, ZNF451, KIR2DL4, VNN1, MYCT1, CRBN, DLG2, EEF1A1, SMAD5, TMEM97, TBCA, INCA1, MORN4, CTLA4, TTC39B, SLC39A13, ZNF552, PTPRE, PRCD, CAPZB, LRRC19, NKIRAS2, CALML5, DUSP19, GDA, TLR4, NIP7, SPATS2L, KIAA1210, IL5, ZPLD1, DDX19B, YWHAZ, EFCAB10, FAM204A, TENT4A, SLC26A1, SULT1C4, EPCIP, CSH2, TASOR, CCNT2, DPF2, STK17B, TGOLN2, PFKFB4, KIAA1328, SRFBP1, DAGLA, TSLIG1, ASXL2, SCP2, MED26, HLF, ARID3B, NCOA1, MPZL3, S100G, ZNF25, TEX22, PCGF3, BGLAP, RAB27A, TCEANC, FZD3, TNFSF8, TIMM13, RC3H1, TYW1B, C18orf54, PLEKHS1, RANBP17, HMBOX1, GIT2, DCDC2B, FADS2, RBM41, ZNF33B, EOLA1, FRAS1, ATP2B2, NRXN1, ZNF19, RAET1E, VSTM2A, ZNF705D, CYP4A22, SHOC1, TRIM54, IVD, PFKFB1, GLP1R, SRL, LINGO2, SLC39A3, FHIP2B, MAPKAPK3, C14orf93, RTF1, XPO7, ZNF426, CFAP418, BET1L, ABCC11, EPSTI1, SSR1, PTCD1, NUP62, GALNT13, TMEM185A, RAB34, MED22, ZNF141, IP6K2, DRC8, MAGEC3, AP4S1, CASP10, SLC38A7, NUDC, PMS2, NME9, RGS5, RPAP3, AS3MT, DRD2, ZWINT, AGR2, GCHFR, SYT7, OSBPL9, RAD52, PEX3, SHOC2, NSD2, SKA1, NKIRAS1, DPT, KIFC3, SMLR1, MINDY1, COPS7A, FSD2, CD209, ACADSB, COLEC10, GEN1, TFDP2, TAB3, WDR48, GDAP1L1, MAP3K19, POLR2E, KLHL31, KRTAP10-1, TNFRSF9, QSOX1, ZNF230, ACKR4, PRKAB1, SPATA17, TNFAIP8L2-SCNM1, PDIA6, GGPS1, SLC4A4, RXRA, SLAMF6, KERA, ZKSCAN7, TCEANC2, ACOX1, KLHL24, SRGAP2, VIPAS39, ALS2CL, TIMM10B, TAGLN2, USP50, WDPCP, GSK3A, AIMP1, RASL12, PARP10, SYNPO2, NDUFB3, PSMA5, PYGO1, TP53BP1, PATE4, CENPX, LIMS4, TSPAN31, MGAT4A, CYB561, SLC6A17, SERTAD2, RPL36A-HNRNPH2, SLC22A25, FIGNL1, PROK1, DBR1, LIF, CX3CR1, PCDHGC5, MAMLD1, CYLD, FAAP100, LNX2, LRGUK, PCDHGC3, RIMS4, TMEM63C, NRAS, CYBB, TCP11L1, APH1B, ATP1A4, CCNY, TADA2B, PIK3C2G, SAR1A, SF3B1, UBL4B, LOC102723502, PBOV1, PLS3, ZNF662, MRPL35, GRIK2, CHCHD6, TRPV1, PSKH1, FARP2, CLIP4, SLITRK4, TBCEL, USP34, TBX15, CES4A, GBP5, XCL2, ACRBP, STXBP5L, SELENOI, ZNF214, IFIT2, CALHM4, NPIPA5, RBM3, DCAF11, NUDT5, GPI, SLC35A5, FCAR, ZNF578, FKBP5, PGAP3, RBP2, OSBP, C10orf67, TRIP4, CDH19, HRH4, METTL27, PCP4L1, AGK, CCL4L2, GGTLC3, RIBC1, TP53I3, PARP14, PSMA8, HMGN5, TXNDC8, VENTX, SPINK14, CNBD2, CTRL, FGFR1, DNAJC16, XPNPEP3, CIB2, MSMO1, PRR23D2, AMMECR1L, LRPAP1, ASB8, EFNA2, KLHL8, SLC36A4, ZFYVE27, DBNDD2, LENEP, NEK6, AGO2, CC2D2B, SCMH1, FSAF1, RMI1, ANKRD28, RPA1, SPATC1L, IGF2, ASB15, HLA-DQB1, VPREB3, RTP2, MRPL28, CIMAP3, AAGAB, F11R, SETX, SAXO2, ERC1, ASB17, TMEM265, XKR9, MACROD2, TNFSF15, NWD1, THAP3, MDM2, R3HDM4, C1orf174, ZNF682, RHBDL3, ELOA, FAM219A, RPL17-C18orf32, UBE2L5, FSTL3, CABP2, SLC39A10, NSUN4, MAPRE1, FXYD4, MBP, GINS4, CBX6, FGD5, NXF1, SLC20A2, TBL1XR1, CSRP1, TPPP3, ZBTB41, BATF2, SLC39A14, TECTB, ZNF324B, ECSIT, STMN3, RAB11FIP4, TMEM59, ZNF250, HOXC4, CD84, PSMB2, LIME1, GREM2, THNSL1, HYCC2, TBC1D16, PTBP3, COMMD5, TOR1AIP2, CYP2D7, SPIDR, ATP13A4, KRT6A, NPL, PRKG2, IDS, ATP2B4, PLGLB1, SLC38A3, SRRM4, PANK1, TMCC1, USP33, FAM53C, CA5B, FGF12, KCNE3, CHST9, GORAB, MAGEA10, SRGAP3, RPS27A, TMEM174, ZMYM3, PNLDC1, GPD1, ICE2, RAD9B, CASQ2, IMMP1L, RAB7B, NOX4, GP1BB, SIKE1, VWC2L, ZNF81, SHMT1, COLEC11, MIER3, MGST2, AAMP, CTNS, PLCH1, RALB, IER3, GRID2, C10orf143, EMP1, IL18, NBR1, TEC, IL7R, FAM117A, PALS1, TBL1X, PHF21A, TWNK, MAPK11, C1RL, WDR4, SCML4, NRSN1, SNRNP27, RP2, PTGES2, PABIR3, SOCS4, GNGT2, ENPP1, CD83, ZNF107, SLC6A20, CEACAM7, ZSCAN30, CYSLTR1, VAX1, SUOX, MAN1C1, TLCD5, RBM8A, UBE2L6, IL9R, APBB2, GNB4, APOBEC3A, TMEM272, ZBTB8A, GPA33, DDX3Y, SLC18A1, NCS1, MRTFB, MMS22L, HHLA2, LMO3, SORBS1, VRK3, HSD17B10, TNN, MS4A2, EID2B, POLR2C, UTS2B, NOP16, ZNF468, CCT5, MYL4, RBM7, DGKH, NEK2, MIS18A, HDHD2, SNPH, VTCN1, NCOA7, KCNAB2, ERCC1, SKA3, RRAGC, LDLRAD4, GPR137, PDP2, ABCF2, TBCCD1, PRG4, ARID4A, BCL2L1, CCDC183, CALU, SNX29, ZC2HC1C, GPR119, CARHSP1, PDS5B, USP3, TMEM154, NSUN3, FCHSD2, GPR132, EDC3, CLEC7A, MAP3K2, GPBP1, CAMSAP1, BANF2, CHRNB2, ATP5MJ, CXCL12, CUL1, CREBRF, OXNAD1, ZNF839, TP53TG3B, CASTOR2, ACSS1, PTPA, CCL20, SEL1L, DPCD, HDAC9, LPP, DCTN5, DDX39B, MGLL, WDTC1, PATE3, EIF2A, TP53TG3C, CRY2, KCNJ11, BEST1, IPO9, C18orf32, PLA2G2D, STOM, GNAL, PRTFDC1, PEX14, TRIM40, POFUT1, MTCL1, VCF1, GATD1, RAP1GAP2, ARK2C, H2BW1, MFRP, BRIP1, MPHOSPH8, EXOG, SLC39A8, SLC37A2, XIAP, ASB9, PRELID3B, ACOD1, SERPINA9, CMA1, KRT86, TAC3, ZNF780B, FRA10AC1, ZSCAN2, TPPP2, KCNK3, EMCN, MAGOHB, RCAN3, ZNF440, JDP2, EEF1AKMT4, RAB1B, SNX25, RNF121, CTSS, GAS7, ZMYM6, ZNF329, LRTOMT, TDRKH, RAB1A, ERCC6L, NKAIN1, MAPT, SPRR1B, PLXDC2, TXNDC17, MAP2K3, TGM4, PI15
Column: 41598_2020_69332_MOESM2_ESM.xlsx-all-Unnamed_3
Caption: Interestingly, miR-286**1**  Supplementary Table 1

Paper: PMC7423897
